Paper: PMC11615895
Gene lists read by software from the paper's tables and supplementary files (Rummagene). Names were converted to human gene symbols, whatever the organism studied; row order is not kept.

Column: mmc1.pdf-0-Unnamed_0
Genes (22): CD55, SERPINF1, LMAN2, DSC2, IGFBP6, SLAMF1, FSTL3, EFNA1, NBL1, SDSL, TFF3, ESAM, CLMP, EFNB2, CD300LG, AMBP, TESC, CD46, GM2A, SPINK14, CPLX1, TRAPPC3

Column: mmc1.pdf-8-Unnamed_0
Genes (19): EFNB1, ART3, RBP4, PEA15, FZD2, TNFRSF19, CHGB, SUMF1, CPLX2, FZD7, TNFRSF21, JAM2, NECTIN2, B4GALT1, TNFRSF1A, GUCA2B, SLITRK1, TMED10, CRK

Column: mmc1.pdf-9-TFF3
Genes (26): MANSC1, TAX1BP3, PGRMC1, EFNA4, LRP11, ROR2, CANT1, TIPRL, PLEKHA3, METRNL, FZD8, SEZ6L, EPHB6, ART3, UNC5B, BTN3A3, REG1A, PDCD5, COL9A3, EPHB4, COL18A1, DLK2, IL15RA, DLL1, B2M, WFDC1

Column: mmc1.pdf-10-CTSZ
Genes (28): STMN2, CMPK1, EWSR1, DLL1, RGMA, VSIG4, CD300C, UNC5B, RELT, MYOC, RANBP3, RGMB, SERPINF1, EPS8L2, OGFR, PIANP, TXNDC5, TNFRSF1B, MAPK11, EFNA5, COL28A1, SERPINB8, PPIC, COL6A3, EPHA1, BTN3A2, PTGDS, PRSS8

Column: mmc1.pdf-11-PUDP
Genes (27): SHISAL2A, FZD5, WFDC2, BOLA1, REG3A, ACVRL1, CST3, TWSG1, MXRA7, LRP10, UNC5B, ASGR1, HSPB6, TNFRSF21, DNAJB12, DLK1, FKBP7, REG1B, CNTFR, NECAP2, THAP4, UNC5D, NAXE, HJV, ERP29, SPOCK2, DBI

Column: mmc1.pdf-12-PSMB3
Genes (11): AIF1L, MCTS1, MAP2K1, CDNF, SSBP1, CTH, PYCARD, CD93, FZD1, IGFLR1, EPHA2

Column: mmc1.pdf-13-Unnamed_0
Genes (35): CD46, EFNA4, SDSL, FSTL3, TRAPPC3, CD55, MAP2K1, ERP29, TFF3, MCTS1, TNFRSF21, TNFRSF1A, NBL1, SLAMF1, FZD2, EFNA1, B4GALT1, LMAN2, GM2A, RNASE1, CRK, EFNB2, EPOR, B2M, AMBP, ASGR1, IGFBP6, VSIG4, ESAM, TNFRSF1B, SERPINF1, EWSR1, CPLX1, RBP4, TMED10

Column: mmc1.pdf-14-Unnamed_0
Genes (31): CNTFR, CD55, ESAM, CANT1, PEA15, SPINK14, CLMP, COL9A3, CD300LG, FZD8, DSC2, EFNA1, TAX1BP3, TNFRSF19, TESC, AFP, TMED2, IGSF8, FSTL3, APOBEC2, GUCA2B, TFF3, SERPINB8, PLEKHA3, CPLX1, MAPK11, JAM2, HJV, HSPB6, CHGB, GM2A

Column: mmc1.pdf-15-Entrez_Gene_Symbol
Genes (18): SDSL, EFNB2, EFNA1, DSC2, CD55, SERPINF1, TFF3, ESAM, TESC, CD300LG, CPLX1, GM2A, AMBP, TRAPPC3, LMAN2, SLAMF1, CD46, FSTL3
